Source: Rummagene, which extracts columns of genes from supplementary tables. Genes are given as human symbols even where the study used another organism, and not in the table's order.

Genes (8): C12orf57, C2, C3, C4A, C5, C6, C7, C9
Column: fpsyg-14-1134982.nxml--Unnamed_0
Caption: it would only be natural if there was language learning happening alongside (Robinson, 2001). **Table 5**  K’s scores across 10 chapters from the Lexile analysesC1C2C3C4C5C6C7C8C9C10

Paper: PMC10074593
